Paper: PMC6884554 (part 4 of 4)
Source: Rummagene, which extracts columns of genes from supplementary tables. Genes are given as human symbols even where the study used another organism, and not in the table's order.

Column: 41598_2019_54514_MOESM1_ESM.xlsx-Table_S2-Table_S2_Genes_from_the_original_PGC_dataset_that_did_not_show_inter-chromosomal_interactions_f_64_to_any_other_regions_in_the_human_genome
Caption: networks of interactions between the extended regions of the 346 SCZ-associated genes (Supplementary Table **S1**)  Dataset 1
Genes (29): AKT3, CACNB2, CCDC39, CSMD1, CUL3, DNAJC19, DPP4, DPYD, FANCL, FUT9, FXR1, GPM6A, HCN1, IMMP2L, KCNV1, LRRIQ3, LUZP2, MEF2C, MMP16, NLGN4X, PJA1, PRKD1, SDCCAG8, SLC39A8, SLC4A10, TBC1D5, TLE1, TMTC1, VRK2
